Paper: PMC8645350
Source: Rummagene, which extracts columns of genes from supplementary tables. Genes are given as human symbols even where the study used another organism, and not in the table's order.

Column: 41431_2021_Article_1011.nxml--Gene
Caption: Since **1**  Index and cascade testing for high-risk breast and GI tract cancer predisposition genes in MCGM, 1990–2020BRCA1BRCA2PALB2PTENTP53APCBMPR1aCDH1MLH1MSH2MSH6PMS2MUTYH1aSMAD4STK11Total
Genes (13): PMS2, MSH6, MLH1, CDH1, STK11, MSH2, PALB2, SMAD4, BRCA1, BRCA2, PTEN, TP53, APC
